Source: Rummagene, which extracts columns of genes from supplementary tables. Genes are given as human symbols even where the study used another organism, and not in the table's order.

Genes (1530): FSTL4 ADGRE2 CCDC92 UBE2Q2 ENY2 WDPCP NIPAL3 KIAA0319 TTC23L IQCH DYDC1 STK40 ATOH1 PRKG2 CCDC195 CFAP206 SERPINB1 AP1G1 TRIM23 DDX60L ASXL2 ICE2 TBX20 RBM24 FAM120B MPHOSPH9 INPP5K FSIP1 SLC25A45 GLB1L3 PLA2G4E ALDH4A1 A1BG NEK10 MTHFD2L FAM241A LIN52 SPMAP2L GLIS1 XYLT1 FBXO15 KANK1 UNC79 GREB1 TCAF1 DAPL1 FUT4 CFAP45 TMEM234 QSOX2 DOP1A CFAP43 DNAL1 ESS2 GOLGA6L9 GK5 CDH8 AP3S1 C1orf52 HIP1R AGBL4 MAML3 NHLRC2 IKZF4 SETD4 ADGB POMT1 FBRS TMEM164 HASPIN CCDC197 NR6A1 VSIG10L2 GLB1L BTNL3 DNAI2 ELFN2 MEP1B NME9 DNAJB6 RGS3 DSCAML1 PDE6D PRRT3 REM1 SLC9B1 CLCN6 LSS TTC14 FCRL1 RTL6 SIX1 FHIT EIF2S3B CLRN2 TMIE UBXN11 ZNF324B ZNF763 GSTT2B RAB11A INSC CIMIP2C CORO1B IRF6 KRT80 STRC MEIS2 TRNP1 DZANK1 MON1A ATG9B P2RX6 PJVK ATR ZBTB35 SLCO3A1 PTPRQ DRC7 DYNC2H1 AGAP4 NHLRC4 CRELD2 XYLT2 MFHAS1 SRL METTL15 CIMAP2 IDE FBXO32 GPX2 ASIC2 COQ8B SH3BP4 CCDC175 CACNA2D2 NECTIN1 SYN3 FHAD1 DYNLRB2 RASD2 LCN8 RUVBL2 DYTN BICDL2 SLC22A1 HSPH1 CALML4 ELL3 GNAO1 TTLL11 IFT140 CROCC COQ6 MMEL1 PTBP1 MORC1 SCN11A GSS ENOPH1 ZNF134 SLX4IP KIF27 ZMYM6 NT5DC3 MPST AEN BAHD1 CLIC5 FGF6 PRH2 OPA3 SEMA6C EVL C1orf226 IGBP1 ADCY8 POU6F2 TCTN1 RIPOR2 ZNF444 POU4F1 TWF2 CFAP97D2 PREPL ARL5A MGAT1 RAB3IP CD82 PTGFRN URGCP FBLIM1 ARMC2 BBOF1 LRP8 USP54 ORAI2 LYSMD1 CETN2 TUNAR RARA MOB3B TERF2IP PLPP5 VWA3B CREG2 IFT52 FAM47E ENO4 ROPN1L NEK11 SMIM5 SCML1 DAW1 LOXHD1 GCAT TMEM231 ARL4D PACRGL EXPH5 RNF157 PRODH2 HRCT1 MORN4 JAG2 SLC38A8 MSANTD1 MSMO1 LRRC49 SRD5A1 DDX56 MMS19 TSNAXIP1 TMC5 ZNF394 ELMO2 PPP2R5B CHRNA10 C20orf202 ZNF474 TXNRD1 GAGE10 DND1 TYMP LRRC73 AJAP1 CABIN1 PCSK4 SLC8A2 INTS15 BAIAP2L2 ATP4B TM9SF4 ICAM5 FARS2 KY VWA3A ARMC3 NSF TTC21A LRP11 TTF1 SPEF1 SLC43A2 DNAJA4 CHRNE JADE2 LRGUK ZBTB49 USP18 BCL7A ZNF707 WBP1 SPATA25 RAB3B DNAJB13 BRIP1 WDR43 RGPD8 PIGT CCDC60 CABP1 DPPA2 PSD PDXDC1 TOB2 INSYN2A GFI1 ZNF396 DRC2 PHACTR2 WDR54 ADRA1A SPATA24 APBB1 MYOZ3 LOXL2 RHPN1 ELMOD1 GPR4 TNNT1 LYRM4 DEFB131A MINDY4 RIC3 CFAP58 MSRB3 LRRC37B LRRC56 CCDC170 LYRM2 SSC4D CFAP54 PIAS4 PAFAH2 CXCL14 ANKZF1 PSMC1 VANGL2 IQANK1 PITPNA FCHO1 GLOD4 DNM1L ZMIZ2 MTMR1 RUNDC3A MAGI3 SLC34A3 SLC17A8 NAV2 VSTM2L PGA5 DEPP1 CIMAP3 SMTNL1 TJAP1 EDARADD UBN2 ARHGEF7 CCDC110 TFDP2 TPO ANKK1 MLF1 NPC1L1 TM7SF3 RLN3 RFX8 LBX2 BRINP2 ZNF709 PCSK5 KCNMA1 CWC22 ABCA5 APOBEC2 ZNF318 ANKS1A MATCAP2 TIMM17B LLGL1 ZNF487 KIAA2012 DGLUCY SLC22A23 HID1 STRIT1 RABEP2 EPCAM PKIB CBY1 C1orf232 LPAR3 LMOD1 RABL2A TBX2 SPACA1 PPP1R42 KATNAL2 C16orf46 PDE7A LZTFL1 CAMK2N1 NRG4 RPN1 RELCH MYT1 KCNAB2 DNAAF4 FBXW9 ARSA SH2D1A SIX6 SHROOM1 PPFIA4 ATXN7L1 KMT5C C2orf81 LRRC74B PCDH20 LVRN OSBPL6 LTA ZNF766 ZBBX NPHP1 USP43 GOLGA8B THBS3 DNAH2 MAN2C1 IPO4 GUCA1C SNX30 DLL1 ODF2 PKIA C2orf80 SLC41A2 USP38 TIMM23B PRR29 CFAP100 PCNX2 ERAP1 SGSM2 ZNF76 BOLL BBS5 PUDP NAALADL1 TESMIN CUBN SPAG1 CMTM7 KCND3 SOAT2 IQCN TESC KHDRBS3 FAT2 IL16 NYAP2 GEMIN8 NRSN1 WARS2 ZNF385B SHC1 INKA2 SYNRG SPMIP3 MGLL FAM167A TTC39B PLA2G2C FBXL13 TUT1 PTGES3L MUC5B MAP7 SPATA18 SHANK2 PGM2 JMJD7 FBXO36 CELF6 ST8SIA3 LIPG MIPEP ST18 FHL1 TXK TCERG1 RC3H2 DNAH14 INTS12 RBM23 ABLIM3 PTBP3 EFHB PIWIL4 BACE1 DARS2 CD5L DNAH1 CCDC81 SNX33 DHRS12 CLDN18 ANKS3 SAMD15 FAM117B HIC2 TREM1 ABITRAM MLF2 CASQ1 P4HTM DENND6B UCKL1 DNAH7 MAP2K5 CCDC68 MTHFD1L NFASC CEP152 OR7C1 SLC25A27 FGF5 C11orf52 OTOP2 MKS1 INO80 STRA8 CDHR1 ZNF19 ZNF316 DAGLA SEC14L5 PAK3 HGS GCLM UBE2QL1 VPS13A CDC14A C5AR1 CCDC180 KCNH2 DNAJC10 AMMECR1 TRIM14 GABARAPL1 CALHM4 ARID3B GAS2L2 KLRD1 DSCAM GRIK5 CDK7 IL18R1 WDR17 PLAC8 TNFRSF18 TP73 ABTB2 SERPINI2 LRCH3 RFX3 ZSCAN5A FNDC11 TXLNB ZNF518A APTX PIDD1 FRAS1 PLCH1 ARX CAPSL MC1R CA9 DRC3 STIP1 NXPE2 APLF TEKT4 SYNJ2 C1D TACC2 ZNF761 GALNT16 CELA1 MPDZ ENKUR TLE3 LBR MAFK RPGRIP1L ZNF3 GNB1L CDH26 ENSA STARD10 TMEM232 TMEM132D OXR1 LYPD4 BIK GLTP DNAJC5B CCDC148 EFCAB8 BCO2 SYN1 SAXO1 ATP6V1C2 ERO1B PPIP5K1 SLC6A13 HYDIN PLPPR5 RSPH1 ZNF606 CFAP263 FANK1 ELOVL4 PDIA3 HMGCS1 PIERCE2 KLHL8 GPR88 STRIP1 SULT4A1 CASP9 AJM1 AP3B2 DRC10 SACK1F ALMS1 CCDC39 CCNI TBL1Y BMAL1 CCDC9B PRICKLE2 OSCP1 CFAP52 EMC3 KCNB1 SERINC2 CFAP99 MAPK8IP1 LRRIQ1 HDAC10 IFT54 ADGRA1 KRT13 ZFYVE9 AGPAT3 KCNV1 USP20 FBXO28 PTPA TMEM201 VASH2 C1orf21 GTF2IRD1 ALKBH5 CDK20 CNNM2 DYRK1B LRRC71 RAB2A ZNHIT2 RTRAF PLEKHA6 SYT5 TRIM36 IFT122 DRC1 WASHC2C TBC1D14 EXOC3 PRPF18 PROSER3 MORN2 RPS6KB2 APBA1 CKMT1A MCTS1 SOHLH1 CIMAP1B NF2 CHLSN COL13A1 C7orf57 KRABD2 XIRP2 NUPR2 CTTN STPG3 ULK4 DET1 ANKRD42 PRSS55 PLCH2 CIB4 TMEM63C C6orf118 FRY SLC12A7 CD164L2 PLXNB1 SH2D4B NAT14 ZBED6 IFI27L2 DCHS2 CKMT1B TRRAP HMGA1 PPP1R10 SLC37A1 PPP2R1B OXCT2 KCNA5 GPR137C AKAP9 DCP1B CCDC57 SCN1B WSCD1 GTF3C1 CAP2 SELENOF PCYT1A TSPAN2 MGAM OSBP TRIOBP DUSP15 SOX30 TMEM101 AHI1 POTEE TMEM259 LRRC10B USP2 CCDC62 NEK5 FBXL12 AFDN ATP8B2 ASB14 SPAG8 PLSCR5 RHOT2 GID4 DRC9 HTD2 NXF2B CXCL13 WFDC6 BAIAP3 C19orf18 BBS9 GSG1L PLA2G4B C4orf50 RAB11FIP3 SIAH2 ZNF417 GPSM2 WHRN NHLH2 TNFRSF1A TXNL4B NMNAT3 TRUB1 PEX6 UTP11 STK36 CFAP144 OCM KDM5C OR7A5 CIMIP6 LMLN CPEB4 IFT81 SIL1 ANKRD66 C8orf34 DLG2 TEKT3 COQ4 DUXA FBXW10 DEFB124 WASF1 MAGOH GPATCH2 CSPP1 GPAT3 MAGI1 DLAT NAGS GALNTL6 DLEC1 FKRP CTNND2 MTMR11 AFTPH DNAI1 EFR3B STX1A GLRB ZNF627 RPP38 HK1 CCDC138 HAPLN4 MORN5 EID1 PURA ABCA2 TG DDX3Y FLYWCH1 GPR135 WDR73 TMEM91 WTAP CFAP57 NUBPL SPAG6 GNRH2 CDS1 ANKMY1 BTBD7 CRB2 NEBL POFUT4 SLC7A6 ACADSB KATNB1 TMEM150C SSBP4 KLRC1 AGBL2 SCARB2 DNAJC24 HAO2 DNAJB1 DNAAF1 ENTREP3 AKAP1 NUP153 TMEM182 CCDC33 LRIT3 CNGA4 ESPN PLPPR4 LRRC27 MAK LRRC9 TJP2 TRMT10A AP1M2 ZNF385A DNALI1 TUFT1 SPINT2 SPAG17 PIM2 MKRN1 OSBPL3 GSG1L2 WWOX CCDC66 SFTPD LRRC53 SELENOK DOC2A CLCF1 TPK1 C12orf42 RNF123 PKIG YIF1A THADA ADGRV1 BBS4 KLHL32 SKOR2 AGK SPAG16 WDR27 GRID1 IFT74 MORN3 PLS1 OTOF MDH1B KCNIP3 DRC8 VSIG8 SLC25A29 MYOG TMEM178B CAMK2G FBXO9 TMED8 PPP1R16A POLR3A FAM194C PCDHB1 DNAH6 B3GALNT2 CC2D1B QDPR IFT56 SAXO2 CFAP90 PIK3CA SLC5A3 PPIL6 LMO1 ADAM21 CFAP74 SLC12A5 DIXDC1 TMEM255B LINS1 NRN1 CLVS1 DCDC1 SDR42E2 RGPD4 RTL10 WFDC3 ACBD7 RFPL3 GALT SPTBN2 MAPKBP1 AK8 CMYA5 CHST5 MOK MKLN1 MED17 TMPRSS7 NUDC TEX26 ZBTB7B FBXO16 RABL2B TEKT1 SPTB LRBA RFLNA ERLIN2 MRPS16 CEP126 CFAP36 TBX4 RGS12 PECR SUOX SLC25A48 CFAP73 PACRG SEMA4D ZNF454 AK7 ENC1 WDR49 HDC PRKAR1A HSH2D MAPKAPK2 CMTM2 WDR38 SNTG2 PEX5L RFX2 CCDC40 CHST6 MAPRE3 CLEC12B CRAT IRX2 ABCA6 IQUB MYBPH CYP4B1 TRAPPC12 TMEM67 EIPR1 ZNF628 ZXDC EPHA4 CYB561 EIF1AX MAP2K3 IQCK UNC5C TAFA3 OPN1SW TNFRSF25 CFAP299 RGS22 LRTM2 ZNF341 ERVW-1 C3orf22 MIIP WDR5 MLYCD RNF149 REM2 C10orf90 SNAPC1 CIMIP5 CALB1 DYRK3 PDE2A FAM227B FSIP2 CDH2 APOL5 UNC5CL RSPH3 EFCAB14 GALC MRS2 ARHGAP39 TPCN1 CGN RUMY3 CENPS DCTN1 PILRA LRRC37A2 CFAP157 EPHB1 NPHP4 ITFG2 CFAP298 TRDMT1 SPPL2B IDS GPR84 CLIP3 STK31 SATB1 AMT CHST10 GRAMD4 CFAP77 LHX3 DEUP1 CFAP300 C11orf65 DNMT3B ZMYND10 IGSF5 TRIM73 EVI5 SNORC TCTN2 FUT6 BDH1 COXFA4L2 PASK ZNF208 ANKRD26 SMAP2 KRT77 HTR4 NPIPA1 SLC38A10 CDKL4 NARF STYXL1 PHTF2 PWWP2A HDAC5 KCNH7 BCAR1 SPOCK2 LRFN2 MYRFL MARVELD2 PDE11A MAPK10 JHY SNX29 ASIC4 DHX40 CFAP53 PHKA2 AP3D1 B4GALT1 SPATA6L DDX25 SLC7A14 CDCP2 CHRNA1 FAM86B2 LRP2BP TBC1D30 CSTF1 C2 ADAT2 ZNF441 FUT3 CHAC2 KIAA1549 TRIM25 PDLIM3 MPP2 REEP2 ZNF696 KIF21A SCYL2 OSBPL11 ARHGEF28 AKR1A1 GRWD1 RIPK4 BIRC2 ZNF765 IQCE DNAH12 C22orf23 CLDN15 POFUT2 MIDN MNS1 BRSK2 UBXN10 CHST11 PROK1 CPT1B CALM2 ZSCAN30 SLC7A9 NIM1K MTUS2 EFCAB10 RAB36 SMG8 BMI1 PHTF1 CFAP61 SERAC1 AAK1 SS18 OARD1 GLB1L2 SCO2 PELI2 NEB LIAT1 CLTA PPP1R1C NOD2 WDR35 FAM227A PCDHAC1 SIGIRR CIMIP4 HSD11B2 ZNF214 TMCC2 KCNK1 POPDC3 EHD1 ZBTB18 POU2AF1 PAQR9 NVL EMSY KNDC1 RSPH4A TMEM275 CYP2D6 ATP2B3 NPTX2 MYLIP GVQW3 CRMP1 RAB26 GORASP2 CPEB3 ABCA9 SKOR1 WDR93 AGER SLC24A3 PEX7 CD1D GSTM2 TBC1D32 SLC47A2 C10orf105 EFR3A AMPH ATP6V0A1 SPSB4 STPG2 NBEAL1 CAPS2 CD68 PEF1 FAM107B IFT27 C2CD4C STK33 CDH22 KCP STAC3 ABHD16A SLC6A16 CLHC1 RARB HDGF GRIA2 CD99L2 EFHC1 OGDHL PTPN21 CHMP5 TRAPPC2 TTC7A NEDD1 ALG1L2 CCDC24 SNAPC4 PWWP2B C10orf53 MROH1 AK9 ZDHHC11B ERICH3 FOXN1 LPIN1 COLQ STK32C ARFGAP3 ICA1L CLEC4A ARL14EPL HPCAL1 LRRC37A3 URB1 CFAP46 TSEN2 DNAH9 TNNI3 CFAP44 UBE2D4 CNTNAP3C LONRF2 IFT88 CCDC12 PHYHIPL SMIM14 C10orf67 CFAP47 CYB5R5 KIF6 FRMD4B CIMIP1 MAB21L2 IFT38 GPR142 ZNF117 MEAK7 RIIAD1 ZNF75A DNAJC30 SYNE4 ADA2 LRRC23 PIR MPP7 RAD9A TMEM62 PAK4 MEIG1 VRK2 CDC25B TYW2 CYB5D1 RFX1 UBASH3B HOMER1 SLC28A1 ACBD5 CCDC181 SRRM4 CCDC93 TMPRSS11E MAGIX TST POPDC1 TMEM134 FAM81A IFT172 RAB37 PSMD7 RIBC2 SLC25A44 TGOLN2 TMEM25 CDIP1 TASP1 RXRB EFCAB12 CIB3 RAB15 MZF1 PCBP4 SLC60A2 ZNF84 BTBD17 MUC20 YTHDF3 CHRNA9 LRRC20 ATMIN MORN1 MYO7A FSCN2 KNCN SAMD14 C11orf16 TTC5 GCC2 WDR19 PHC2 GRIN2A RSPH9 CATSPER2 GSTO2 ZNF48 CDCA7L SPATA17 ZNF195 CFAP65 MKRN3 KRTCAP2 HEXD STPG4 CTXND2 SNAP25 SRCIN1 TSGA10 DPH6 FBXL2 DEF6 CYP2C8 GRXCR2 WDR25 NWD1 NDUFA5 CD24 NLRP14 ZNF497 TANC2 MCCC1 SPEF2 LETM2 ANKRD22 KCTD17 HTR3B PTDSS1 KDM1B DZIP1L WRAP53 RERG CFAP221 STPG1 POLE4 NR1I2 WWC1 RABEP1 KIF9 EPN3 DRGX SPA17 CRHBP MAPK15 SKP1 DNAJA1 SLC5A7 LMO7 CYP2S1 MYO1H MTSS1 BCL11A EIF4E2 NR1H2 LRG1 ZNF705A CLSTN1 FLYWCH2 UBTD1 S100A13 LRTOMT TRPC1 BBS7 WFDC2 LRRC75A SLC38A4 TSFM MN1 SGCG CYLD GGA1 CLPB ZNF157 ATP6V1A GOLGA8T GMCL1 CDK16 SLC39A5 MCF2L ADPRHL1 CFAP70 KCNMB2 RIBC1 PSMD5 SMPX NCAPH2 TRIQK IDH2 ZCCHC14 B9D1 DNAH5 GSDME RABGAP1L TFB1M TMEM260 EFHC2 YWHAZ TMC4 ATP2B2 WIZ EFCAB6 VSIG10 IFT22 ZPBP SEC61A2 DNAH10 SRD5A2 TRIM71 GTF3C4 DRICH1 KBTBD11 PRUNE2 SLC29A2 SAAL1 HOMER2 PBLD SLC25A34 CCDC30 HIPK3 TNFRSF6B IFNLR1 FAM76A TMC2 RBKS TDRD6 LRRC43 ASTN1 NFE2L2 RNF128 CABP2 OR2AG2 SPG11 IDH3A ZFHX2 TRIM16 SHKBP1 FAM186A CELA2B KIF17 FZD3 TTC12 METTL24 LRRIQ3 HACD2 GPHRB SYT14 LEKR1 AP2B1 UXT CNGA3 CNTNAP2 KLRK1 TTC24 ZNF273 TMEM127 CCDC146 FAM229B LTO1 RSPH10B2 GRHL1 HEBP2 PIH1D2 HSPA12A SCG5 GAA RSPH10B TADA3 SCHIP1 OSBPL7 DLGAP4 DENND1A MICAL3 ZNF688 TRIM37 CLBA1 FBXO27 MYO3B CFAP96 KLRC2 MAPK12 MYH6 SH3GL2 C1orf167 ZC2HC1C ATPSCKMT CFAP410 FBXW10B FCRL4 CATIP DNHD1 SAXO4 RUNDC1 ABHD18 PPP1R9B ZNF391 NME5 PCDHB4
Column: 41593_2026_2432_MOESM2_ESM.xlsx-Supplementary_Table_9-Unnamed_28

Genes (233): C6orf132 MYH7 RHPN2 CA13 PYGO2 GNB5 RRH SULT2B1 TNNI2 ALG12 FBP1 POLR2E IL17RE SFRP5 ADAT1 PCSK9 ZNF639 SMIM41 HPSE2 GLIPR2 HTN3 SOX21 CDH3 AZGP1 U2AF1L4 BCL3 BPIFB1 FAT3 KRT19 ADAM20 TNNC1 NTN1 INPP5J ADGRG6 PFDN4 SLC6A9 TBC1D9 ZNHIT3 C20orf144 RADX MBD6 PJA1 SMKR1 N4BP2L1 DRD1 CHRM2 AIRE LHCGR HECTD4 RRAGC TEX14 CDK2AP2 ABCD3 MYH11 LBHD2 MTFR2 DHFR2 NOS2 TCFL5 SPAM1 ZXDB NBPF10 ARTN TMPRSS5 KCNK7 OVOL3 SPEGNB ADAMTS17 EPHX2 ABO KCNQ5 RASGRF1 ZFPM2 SLC4A3 NECTIN2 KRT23 THAP5 TCF7 SLC1A1 HTR1F PARD3 B4GALT3 OSTC OBP2B OPRK1 DGKK FASTKD5 SH3BP1 SAP25 MS4A2 VN1R2 IFI30 SYT10 FBXO47 PM20D1 ELK1 SLC26A4 FAM25A HS1BP3 BARX2 SH2D3A PANX2 CYP4F11 SPRR3 RBM15 PLRG1 TBPL1 ANKRD27 MEX3D NBEAL2 VWA5B1 TIGD3 MSTN LAMA3 S1PR2 DDR1 PARD6B PPL ITGA3 ALDH5A1 TLN2 NR4A3 KRT18 ARHGAP26 DEFB131B MYH3 POTEI NOX3 CCN1 PRSS22 COMMD3 ROR1 HBB EGR1 LENG9 ALOX15 LINGO4 TNFRSF9 NRL C1orf74 TNFSF13B GDA SFRP2 ZDHHC16 SPHK2 GRAMD2A C2CD4D SLC67A1 PLA2G4F MYH2 CAMK2A SPATA13 NOXRED1 ACSM3 KRT15 DLX5 PRPF31 NOC3L TUBA3E SPNS2 WNT3 CMTM5 GABRG3 RETREG1 POLR2F OR56A1 TENT5A SMPDL3B OR2T11 SPDYE6 MAP3K4 ATP6V0E2 PIP4K2C RASSF5 BMERB1 RGL3 CES5A ZNF385C NUP62 IBSP PIGP BPIFB2 PIK3C2G ITGB8 RGS9 WNT9B C1orf116 KIF25 NRTN ITGA7 DLX6 NDUFAF5 CFHR3 C4BPA RYK ME1 ANAPC1 TTC39A ADGRF3 RBM20 DSTN FOSB DCST1 TAS1R3 LCN10 LCTL EPPIN CA2 CCDC17 ZNF267 MICAL2 PLXNB2 IGSF9 MPZL2 IMPA2 PIERCE1 CA3 NIPSNAP2 USB1 ANGPTL8 SACK1G ICAM3 TEX12 HS3ST6 SLITRK3 SCAMP3 OCIAD2 SSR2 IGFL3 ZNF596 IER2 KLRG2 ETHE1
Column: 41593_2026_2432_MOESM2_ESM.xlsx-Supplementary_Table_9-Unnamed_29

Genes (271): ZNF891 FAM222A CEMIP2 SYT2 KCNJ16 SAPCD1 HS3ST4 CATSPERH LTBP1 PRR5L TP53TG3D CPA6 HSD17B3 ECT2L FNDC7 LITAF PLXNA4 CDC37L1 TTYH1 RASGRP1 CD101 SERPINA12 SHB ADGRL2 GPR179 SPDYE2 AMZ2 TFAP2E CCDC159 GAS2 BCL6 PC EVI5L NIPAL4 APH1B MYH15 LYG1 SRGAP3 NAA60 CEP41 TPPP3 DBNDD1 SMIM10L1 COL21A1 JAG1 MGAM2 AADAC DMTN OR14J1 MAFA RASD1 SDK1 KCNJ12 TFAP2C GPR149 AKR1B1 GABRP SLC35D2 AUTS2 ARL4C ARL13A WASHC5 SORCS1 PDE4B AGR3 CRHR2 ZNF101 CCDC88B SLC37A4 FUT1 STOML2 MTRR IL1RAPL1 TRPA1 SEC11C KREMEN1 MBIP KLHDC8A CUZD1 NHERF4 AGXT2 KLF5 GAREM1 NPIPB15 ACOD1 LRRC4C PAPLN CPNE4 GABRG1 HAP1 TLR6 PTPRK PAQR6 SCIN SIKE1 MSI1 MRPS33 TMEM229B GLCCI1 SYS1 SORL1 SCN1A E2F3 ITPR2 ANKRD6 RAD21L1 AASS ERBB4 TMEM263 WDR97 NCMAP PHOSPHO1 TAF13 NOCT ZPLD1 SMOC1 MTNR1A TUBA1C CELSR1 FGF20 ZFP30 UGT2B4 MYH14 EBF3 PALLD GPC6 TSKU TOMM70 PIANP PRR15 EYA1 TMSB15A HLA-DQB1 SLC34A2 PPP2R2B TMEM158 CEBPD FUT9 HPF1 SIPA1L1 AVIL SLC18A1 DNLZ TENM4 GNPNAT1 ENTPD7 ZDHHC23 PIP ETV6 PSMD14 TOGARAM2 EXOSC3 UCN3 TRPV4 OVCH1 SYT12 ADO TGFA RASSF6 CCDC85C BLACAT1 TEX13D AIF1L SLC12A6 PADI2 NFE2 MSI2 SLCO5A1 SORBS2 SRI PHF24 MSR1 ABCC8 USH1C KCND1 ARK2C KLKB1 SOX1 TMEM191C VPS18 RNF112 TGM1 B3GAT2 SYT6 WNT10A GASK1A OTOGL CCDC121 ANKS1B LEMD1 DCAF4L2 MEST CCDC88C EPB41L4B ALDH1A3 ASAH2 RBM11 TMPRSS9 EPHA6 OTOG TRAPPC3L HOXD8 NIT1 PPP4R4 ACKR2 SALL2 RBBP8 RGS9BP TWF1 HCFC2 TGFB2 TOX3 GMPPB RECQL OTOP1 ST8SIA2 TAS2R31 LSMEM2 FADD ARSJ AIP PCSK6 CCDC71 AQP8 SPIRE2 RGR BOLA2B KCNJ11 VEPH1 HHLA1 BTG3 SHLD3 GAD1 PLEKHH1 SLC6A14 TNF TMOD1 MYLK2 B3GALT1 CLDN20 KCTD18 CARMIL1 POMC AGAP1 GRIK1 PLEKHG4B FBXO2 CNIH2 SLC7A11 BCS1L SGSH ARFGEF1 REC8 SHC3 ADAMTSL1 C6orf141 KIAA1549L STARD4 CAPN12 PCP2 SELENOT PCSK1 HTN1 PRSS23 RAB42 CWH43 EIF5AL1 DPF3 PDE1C HS3ST3A1 CRYBG2
Column: 41593_2026_2432_MOESM2_ESM.xlsx-Supplementary_Table_9-Unnamed_30

Paper: PMC13724278 (part 12 of 12)
